Paper: PMC6351590
Source: Rummagene, which extracts columns of genes from supplementary tables. Genes are given as human symbols even where the study used another organism, and not in the table's order.

Column: 41598_2018_Article_37216.nxml--Proximal_gene
Caption: were compared with the results of the GLM analysis by Reyer et al.5 (Table **2**)  Top SNPs associated with body weight and feed efficiency traits using general linear model approach by Reyer et al. (2015)PTPRGCACNA1HPTPRC,NR5A2HTR1ASPON1ENSGALG0000002830KDM5bGPR144,NR5A1,NR6A1HHIPNR5A1, NR6A1RXRAADRA1A
Genes (8): ADIPOR2, CACNA1H, CCDC71, CTNNA3, KDM6A, PTPRG, RSPO1, SOX5

Column: 41598_2018_Article_37216.nxml--Candidate_gene
Genes (7): ADRA1A, CACNA1H, HHIP, HTR1A, PTPRG, RXRA, SPON1
